Paper: PMC8929347
Source: Rummagene, which extracts columns of genes from supplementary tables. Genes are given as human symbols even where the study used another organism, and not in the table's order.

Column: DataSheet2.docx-0-AASS
Caption: Click here for additional data file
Genes (23): ABAT, ABCD1, ABCD4, ABHD5, ACAD8, ACADM, ACADSB, ACADVL, ACAT1, ACSF3, ADK, AGL, AHCY, ALDH4A1, ALDH5A1, ALDH6A1, ALDH7A1, ALPL, AMT, ARG1, ARSA, ARSB, ARX

Column: DataSheet2.docx-0-ASL
Caption: Click here for additional data file
Genes (24): ASS1, AUH, BCAT1, BCAT2, BCKDHA, BCKDHB, BTD, CBS, CDKL5, CPS1, CPT1A, CPT2, CTH, D2HGDH, DBH, DBT, DDC, DGUOK, DHFR, DHTKD1, DLD, ETFA, ETFB, SUGCT

Column: DataSheet2.docx-0-ETFDH
Caption: Click here for additional data file
Genes (24): ETHE1, FAH, FH, FOLR1, FOLR2, FOXG1, FTCD, G6PC1, GAA, GALC, GALK1, GALNS, GAMT, GATM, GBA1, GCDH, GCH1, GCSH, GLB1, GLDC, GM2A, GNPTAB, GNPTG, GPHN

Column: DataSheet2.docx-0-HADH
Caption: Click here for additional data file
Genes (24): HADHA, HADHB, HAL, HEXA, HEXB, HGD, HLCS, HMGCL, HPD, HSD17B10, IDS, IDUA, INPP5E, IVD, L2HGDH, LAMP2, LMBRD1, MAN2B1, MANBA, MAOA, MAT1A, MCCC1, MCCC2, MCEE

Column: DataSheet2.docx-0-MCKAT
Caption: Click here for additional data file
Genes (24): MCOLN1, MECP2, MLYCD, MMAA, MMAB, MMACHC, MMADHC, MMUT, MOCS1, MOCS2, MTHFR, MTR, MTRR, MVK, NAGLU, NAGS, NPC1, NPC2, NTNG1, OAT, OGDH, OPA3, OTC, PAH

Column: DataSheet2.docx-0-PC
Caption: Click here for additional data file
Genes (23): PCBD1, PCCA, PCCB, PHGDH, PNPLA2, PNPO, PRODH, PSAP, PSAT1, PTS, QDPR, SARDH, SERAC1, SGSH, SLC19A1, SLC22A5, SLC25A13, SLC25A15, SLC25A20, SLC2A1, SLC2A2, SLC36A2, SLC37A4

Column: DataSheet2.docx-0-SLC3A1
Caption: Click here for additional data file
Genes (13): SLC46A1, SLC6A19, SLC6A20, SLC6A8, SLC7A7, SLC7A9, SMPD1, SPR, SUCLG1, SUOX, TAT, TH, UROC1
